Paper: PMC12010610
Gene lists read by software from the paper's tables and supplementary files (Rummagene). Names were converted to human gene symbols, whatever the organism studied; row order is not kept.

Column: 13287_2025_Article_4309.nxml--Genes
Genes (7): CEBPA, COL1A1, PPIA, ALPL, PPARG, RUNX2, BGLAP

Column: 13287_2025_4309_MOESM1_ESM.pdf-0-ENSEMBL; 13287_2025_4309_MOESM1_ESM.pdf-0-GENEID
Genes (33): DRD4, LGALS9, HEXD, LAMA3, PLEKHH1, ST6GAL1, KCNS3, ATG16L2, SYTL3, GRAMD2B, NOCT, HLA-DOB, HSD11B1, CYP27A1, TEK, BCL2A1, ANO4, CPED1, TFAP2A, ZNF711, CACNA1A, POPDC1, CCDC194, PCDH17, CXCL16, IQCK, TRPM3, ITGA1, DOCK2, SOCS2, FAM177B, IRAK3, PRICKLE3

Column: 13287_2025_4309_MOESM1_ESM.pdf-1-ENSG00000100336; 13287_2025_4309_MOESM1_ESM.pdf-1-APOL4
Genes (43): EVA1A, ARID5A, SYNPO2, PMAIP1, ZNF670, CHST15, P3H2, REC8, GBP6, CADPS2, GJD3, FOSL1, SPATA13, PPP4R4, IL34, CARD6, VEGFC, FUT4, CYP7B1, SOCS1, EBI3, ANKRD45, BEST1, TLR2, MICALL2, PSTPIP2, LACTB, NTN1, B3GNT2, SPTA1, TMTC1, MMP25, NTNG2, RIPK4, FBXO39, ERAP2, MID2, CASP10, GPR176, GRIP2, SERPING1, SLC22A23, ATP2B1

Column: 13287_2025_4309_MOESM1_ESM.pdf-2-ENSG00000129595; 13287_2025_4309_MOESM1_ESM.pdf-2-EPB41L4A
Genes (44): VDR, RTP4, EHF, CD40, MMAA, SLC9A9, SEMA3D, TRAPPC3L, RARRES1, TMEM62, ADAMTS4, COL8A1, CTSK, SEMA4D, LYN, SOX6, TSPAN2, CYSRT1, NFKBIE, OGFR, CSF3, CX3CL1, MYOCD, PHACTR1, PTGES, IFI27, LRRTM2, ETS1, ARHGAP20, MLKL, SMAD1, DPYS, PLA2G4C, ABTB2, TRIM16, SP140L, MAP3K8, HLA-DRA, IL12RB1, IL15, ALPK1, NINJ1, CXCL3, IRF9

Column: 13287_2025_4309_MOESM1_ESM.pdf-3-ENSG00000197635; 13287_2025_4309_MOESM1_ESM.pdf-3-DPP4
Genes (41): FDCSP, SELENOM, TNIP3, AMPD3, DHX58, NUDCD1, HS3ST3B1, MICB, DUSP16, POU2F2, HERC5, TLE4, CD274, KLF5, ASPHD2, ANGPTL1, BIRC2, ZSWIM4, GGT5, MDK, CARD16, RNF207, ISOC1, TMEM51, CLDN1, APOBEC3D, MSC, AGTRAP, CDC14A, IRF7, JAM2, PLA1A, TRAF2, IFNGR2, SAT1, ELOVL2, PLAAT4, PSMA5, USF1, LIMD2, TRANK1

Column: 13287_2025_4309_MOESM1_ESM.pdf-4-ENSG00000160932
Genes (44): C3, APLF, FGF2, CGAS, LRRN3, SLCO5A1, ARHGAP42, SAMD9, SLC41A2, CMPK2, MX2, TNFRSF1B, PDCD1LG2, TNS3, TNFSF10, BAZ1A, STAT5A, BMAL2, ISG20, ATP10A, DENND3, MOB3C, CBLB, PIK3CD, RASGRP1, TMEM140, NAMPT, FAM111A, KLHDC7B, IL6, ALDH1B1, RIPK2, COXFA4L3, JAK3, DGKG, VAMP5, TNFSF18, RASGRP3, CXCL2, DNPEP, DOCK10, OASL, RBCK1, RSAD2

Column: 13287_2025_4309_MOESM1_ESM.pdf-4-LY6E
Genes (45): KLHDC7B, NAMPT, ALDH1B1, ARHGAP42, SLCO5A1, ATP10A, RIPK2, RASGRP1, RSAD2, IL6, COXFA4L3, CGAS, CMPK2, LRRN3, RFLNA, TNFRSF1B, SLC41A2, RASGRP3, SAMD9, PIK3CD, JAK3, CXCL2, FAM111A, ISG20, RBCK1, OASL, STAT5A, TNFSF18, APLF, DENND3, BMAL2, FGF2, MX2, C3, VAMP5, PDCD1LG2, TNS3, BAZ1A, MOB3C, TNFSF10, DGKG, TMEM140, DOCK10, CBLB, DNPEP

Column: 13287_2025_4309_MOESM1_ESM.pdf-5-ENSG00000128849; 13287_2025_4309_MOESM1_ESM.pdf-5-CGNL1
Genes (45): COL27A1, TNFRSF9, GP1BA, UBD, ST6GALNAC5, MMP9, HDAC9, FBXO6, BMPER, CR1L, IL1A, WDFY1, CIITA, NKX3-1, HPS3, PCGF5, DOCK9, BATF2, TEX11, GPRC5B, BTN3A2, BLTP3A, SLFN12, TNFSF4, NBN, SLC7A7, RRAD, SLIT2, IFITM1, PARP10, EGR2, CHRNA1, GYPC, FILIP1L, TRIM47, GPR68, TAPBPL, L3MBTL4, IRF2, CASP7, SQOR, ITGAV, NEMP1, APOL3, PANX1

Column: 13287_2025_4309_MOESM1_ESM.pdf-6-ENSG00000155629; 13287_2025_4309_MOESM1_ESM.pdf-6-PIK3AP1
Genes (45): CXCL8, EIF2AK2, COL7A1, CD38, GCH1, FMNL3, APOBEC3G, CIMAP1B, JAK2, OLR1, FTH1, SUSD6, IL1B, LHFPL6, SERPINE1, BST2, IL15RA, HAPLN3, DDX60L, SLFN5, CEACAM1, CALCOCO2, GSDMD, ATF3, TRIM14, TRAF1, TNC, ZMIZ2, AKR1B1, TNFSF13B, PSMA4, PSMB10, SHFL, CASP4, TIFA, NEDD9, TNFRSF14, RFTN1, HECW2, RHBDF2, GSAP, LGALS3BP, MOV10, TRIM21, GBP5

Column: 13287_2025_4309_MOESM1_ESM.pdf-7-ENSG00000184979; 13287_2025_4309_MOESM1_ESM.pdf-7-USP18
Genes (44): CFH, TDRD7, NMI, C5orf15, IFNAR2, ISG15, SLC12A7, NUB1, PHF11, HELZ2, ZFP36L1, IRAK2, CXCL9, CFLAR, KLHL5, MYO1B, MTSS1, TRIM56, HLA-C, IFIT5, PARP8, ZC3H12A, CD83, CYLD, TRAFD1, HERC6, TNFAIP8, CTSS, IKBKE, ETV7, PATL1, OAS1, IL4I1, CXCL5, XRN1, SLC25A28, IDO1, SLC39A14, TAP2, SECTM1, ABI3BP, PLSCR1, RNF213, IFIT1

Column: 13287_2025_4309_MOESM1_ESM.pdf-8-ENSG00000170581; 13287_2025_4309_MOESM1_ESM.pdf-8-STAT2
Genes (45): C1R, IFI44L, RNF114, RELB, TRIM25, NUAK2, NFKB1, SSTR2, CXCL10, SLC2A6, ACSL5, OAS2, TRIM69, TNFAIP2, BIRC3, ZNFX1, RNF19B, GBP2, PARP12, OAS3, DTX3L, TRPA1, TMEM132A, SLAMF8, CXCL11, SP100, DRAM1, HLA-A, BTN3A1, CD74, IL18BP, IFI6, APOL2, CTSO, IFI44, TRAF3, CCL5, ADAR, SAMHD1, CD82, IFIT2, IL7R, CASP1, CSF1, GBP3

Column: 13287_2025_4309_MOESM1_ESM.pdf-9-ENSG00000173918
Genes (40): TNFAIP3, WTAP, SLC15A3, BTN3A3, UBE2L6, ERAP1, IFIH1, PARP9, GBP4, PSMB9, OPTN, MX1, WARS1, IRF1, XAF1, NFE2L3, TRIM22, PSME2, TLR3, RIGI, NFKBIA, EPSTI1, HLA-E, PSME1, NLRC5, APOL1, ICAM1, GBP1, DDX60, IFI35, C1S, TNIP1, PML, UBA7, IFIT3, CCL2, NFKB2, VCAM1, APOL6, PSMB8

Column: 13287_2025_4309_MOESM1_ESM.pdf-9-C1QTNF1
Genes (41): VCAM1, TLR3, BTN3A3, HLA-E, SOD2, IRF1, XAF1, APOL6, PSMB8, PSMB9, NFKBIA, PSME2, IFI35, ERAP1, UBA7, OPTN, DDX60, WARS1, NFE2L3, ICAM1, TRIM22, SLC15A3, IFIH1, APOL1, CCL2, MX1, IFIT3, RIGI, C1S, NLRC5, GBP4, WTAP, TNFAIP3, GBP1, PARP9, NFKB2, PML, PSME1, UBE2L6, EPSTI1, TNIP1

Column: 13287_2025_4309_MOESM1_ESM.pdf-10-ENSG00000177409; 13287_2025_4309_MOESM1_ESM.pdf-10-SAMD9L
Genes (39): IL32, TAPBP, HSPB6, BCORL1, TBC1D2, PRSS3, ABLIM1, ITGA6, ETV1, HLA-B, PARP14, CAPG, CC2D2A, RASSF2, MCAM, SYNGR1, TYMP, TAP1, CERK, B2M, KLHL4, SPEG, HTR2A, PSD, CCDC80, HGF, STAT1, ATP2B4, SLCO4A1, GPRC5A, SYT7, LAP3, ANOS1, CD9, TYRO3, TSPAN15, PDK3, NOTCH3, PTPRU

Column: 13287_2025_4309_MOESM1_ESM.pdf-11-ENSG00000102802; 13287_2025_4309_MOESM1_ESM.pdf-11-MEDAG
Genes (45): BMF, AMOT, P2RX1, ST3GAL5, TRIM2, ERRFI1, SMAD9, DHCR24, DNM1, SLC1A2, VWA5A, NEFM, LIFR, RBP1, RDH10, MYRF, NECTIN1, NPR3, ANXA10, NR4A1, KIAA1549, CSMD2, PMP22, SFRP1, CLU, RGS2, IGFBP5, QPRT, SPP1, WNT2, MAP2K6, EPHB6, BMP4, MLPH, FGFRL1, TMX4, VGF, PPP1R3C, PLAT, KDR, HDAC5, KRT18, TOX2, FLRT3, PTGER2

Column: 13287_2025_4309_MOESM1_ESM.pdf-12-ENSG00000130592; 13287_2025_4309_MOESM1_ESM.pdf-12-LSP1
Genes (44): NCAM1, IGFBP3, ACKR3, IL17RD, DISP1, ANKH, ADAM33, OSBPL10, PLCD3, LRP4, SORL1, ABTB3, DOCK11, ADAMTS1, PAMR1, RNF144A, GABBR2, IGSF10, CXADR, OSR1, MATN2, TET1, GPAT3, GALNT15, SLC14A1, KCNH5, FAM81A, MMP16, NRG1, PPP2R2B, PITPNC1, CAMK1, DDIT4L, SLC20A1, GFOD1, ANK3, REEP2, CNIH3, MGAT5, SLC43A1, SLC38A4, SYTL2, CRABP2, STC1

Column: 13287_2025_4309_MOESM1_ESM.pdf-13-ENSG00000162076; 13287_2025_4309_MOESM1_ESM.pdf-13-FLYWCH2
Genes (45): ST6GALNAC3, COL14A1, CMKLR1, LONRF2, CSRNP3, RCAN2, NR2F2, VAT1L, NT5DC2, SDC2, FZD4, SERPINB7, EGR3, CHRM2, SALL2, TNFRSF10D, GPER1, ADAMTS15, F2RL1, BAIAP2, CD248, PLCB1, FAXDC2, ADORA1, PTCH1, PBX1, SCARA3, SYNE3, DIRAS3, CAMK2N1, JAKMIP3, SNTG2, KRT19, ELFN2, SPRY1, GAP43, TMT1A, MAMSTR, NETO2, OLFML2A, PKIA, HAND2, PDE7B, NCR3LG1, ABLIM3

Column: 13287_2025_4309_MOESM1_ESM.pdf-14-ENSG00000188483; 13287_2025_4309_MOESM1_ESM.pdf-14-IER5L
Genes (22): SULF2, RFX8, NHSL2, STON1, KCTD7, GABRQ, NPTXR, SLC12A8, MBP, PRAG1, PLEKHG4, FBXO17, ADGRG1, RASL10B, PCDH18, LGR4, ADARB1, ARMCX4, PEG10, MVB12B, NYNRIN, MMP28

Column: 13287_2025_4309_MOESM2_ESM.pdf-0-ENSG00000087085; 13287_2025_4309_MOESM2_ESM.pdf-0-ACHE
Genes (36): SMAD1, WWTR1, COL1A1, BMP4, SMO, ALPL, SMAD3, ADAR, IGFBP3, CCN4, ASF1A, MRC2, GJA1, RRAS2, H3-3A, SMAD5, BMP2, CCN1, BCAP29, SFRP1, CAT, JUNB, FGF2, GLI3, MEF2C, MAPK11, SNAI2, TNC, MAP2K6, HAND2, RBMX, SEMA7A, LGR4, FASN, TMEM119, TP53INP2

Column: 13287_2025_4309_MOESM2_ESM.pdf-4-ENSG00000149571; 13287_2025_4309_MOESM2_ESM.pdf-4-KIRREL3
Genes (45): KALRN, DAB2IP, NEXN, CEBPB, B4GALT5, CNTNAP1, SAMD14, LMO4, NAPA, ADM, DOCK10, ACSL4, INHBA, ROBO1, PTN, CNP, LYN, PTPRJ, TSKU, CHN1, ADAM17, UHMK1, EHD1, LAMA1, UBA6, MEF2C, UGCG, ITGA1, PPP1R12A, DPYSL3, ERCC2, PTPRK, SLC1A3, MICALL2, EGFR, APBB2, SLC11A2, ARHGEF40, NRP2, MYCBP2, SLIT2, FZD5, DTNBP1, SCYL3, FZD7

Column: 13287_2025_4309_MOESM2_ESM.pdf-5-ENSG00000188157; 13287_2025_4309_MOESM2_ESM.pdf-5-AGRN
Genes (45): NEO1, HIF1A, HDAC2, WEE1, KDM1A, APP, PPT1, NOTCH1, RUNX1, KLF7, PIN1, DYNC2H1, ERBB2, RAB13, FYN, USP9X, GLI3, VCL, PTPN11, TRIO, YWHAZ, PICALM, AHI1, NRP1, UBB, USP33, MIB1, IGF1R, ABI1, RAB10, PAK4, UCHL1, HTRA2, STAT3, IQGAP1, FAT4, PPP3CA, GSK3B, MTMR2, RYK, MAP1S, MARK2, SPART, MMP2, RAB11A

Column: 13287_2025_4309_MOESM2_ESM.pdf-6-ENSG00000163558; 13287_2025_4309_MOESM2_ESM.pdf-6-PRKCI
Genes (45): PTPRF, KIFC2, PLXNA3, RTN3, VLDLR, EPHB2, APLP1, HOXC10, PRRX1, SOX9, GDF11, B4GAT1, CDON, APBB1, PALLD, SOX12, NFIA, GAS7, LRP6, FIG4, FOXD1, GATA2, SLITRK4, ETV1, ITGA4, FARP1, ELP6, IQSEC1, TGFBR1, MAP4K4, MAP1A, LAMB1, S100A6, PBX3, SSNA1, HS6ST1, ADARB1, NECTIN1, TENM4, DDX6, RAC3, SEMA5A, EIF4E, DVL1, TIAM1

Column: 13287_2025_4309_MOESM2_ESM.pdf-7-ENSG00000170989; 13287_2025_4309_MOESM2_ESM.pdf-7-S1PR1
Genes (40): TET1, KNDC1, TNXB, SEMA3B, MATN2, ANOS1, BMP4, HES1, EPHB6, PSD, WNT2, SEMA7A, SYN1, LRP4, HAND2, NCAM1, PBX1, WNT7B, CDKN1C, GAP43, NCAM2, EFNA5, ID1, SFRP1, STMN2, PLS1, SEMA6D, CXCL12, SLIT3, BBS1, PTPRU, PTCH1, CDH4, SDC2, PTPRQ, EPHB3, PLEKHG4, ID4, PROX1, ANK3
